Paper: PMC8479077
Source: Rummagene, which extracts columns of genes from supplementary tables. Genes are given as human symbols even where the study used another organism, and not in the table's order.

Column: 41419_2021_4182_MOESM9_ESM.docx-0-Unnamed_0
Caption: NEIL3, RAD54L, and DDB2 shows a potential to be regulated by HDAC/Sp1 (Supplementary Table **S1**)  Supplementary Table S1
Genes (14): APEX2, CHEK1, DDB2, EXO1, FAAP24, GEN1, NEIL3, NUDT1, POLD1, RAD51, RAD54L, RBBP8, SLX1A, TDG
